Paper: PMC10276916
Source: Rummagene, which extracts columns of genes from supplementary tables. Genes are given as human symbols even where the study used another organism, and not in the table's order.

Column: 13068_2023_2353_MOESM1_ESM.xlsx-FPKM_value-KEGG_ORTHOLOGY_name; 13068_2023_2353_MOESM1_ESM.xlsx-log2FC-KEGG_ORTHOLOGY_name
Caption: of organic nutrient assimilation, cell division and lipid accumulation, when compared with CK (Figs. **1**)  Additional file 1: Dataset S1. Raw data of the FPKM value genes analyzed in heatmap
Genes (37): ADH5, ADI1, ADK, ADSL, AMD1, AMT, BHMT2, CDC23, CDC5L, CHEK2, CS, DCPS, DHODH, EBP, GART, GDE1, GMPS, GOT2, GPI, GSR, GSS, LCLAT1, MCM2, MDH2, MT-CO1, MTHFS, OGDH, ORC3, PEMT, PFAS, PGLS, POLA1, POLD4, RGN, SELENOI, SMC4, TAT
